Paper: PMC11091670
Gene lists read by software from the paper's tables and supplementary files (Rummagene). Names were converted to human gene symbols, whatever the organism studied; row order is not kept.

Column: jmb-34-4-958.nxml-Table_1-Immune_Gene
Genes (12): APOA2, CKLF, DPP4, HDAC7, HELLS, ITGB2, KMT2A, NCK2, NCOA6, PRKRA, RPS19, TRAF2
